Paper: PMC12229905
Gene lists read by software from the paper's tables and supplementary files (Rummagene). Names were converted to human gene symbols, whatever the organism studied; row order is not kept.

Column: ab-25-0026.nxml-Table_1-Gene_name
Genes (15): AHCY, ASIP, DCT, EDN2, ERRFI1, GPNMB, LRP4, MLANA, OCA2, PER1, PMEL, SLC45A2, TRPM1, TYR, TYRP1
